Source: Rummagene, which extracts columns of genes from supplementary tables. Genes are given as human symbols even where the study used another organism, and not in the table's order.

Genes (9): ASAH1, ERMAP, LIPG, MMP12, NR3C2, PPP1CB, ROM1, SGCB, TEAD1
Column: JHE2022-1939844.nxml--Abbreviation
Caption: **Table 1**  AbbreviationsSCACELEMRSUSMPROMSGCTCAAMEMLRUFMCAMoCAP

Paper: PMC8816541
